Paper: PMC7198711
Source: Rummagene, which extracts columns of genes from supplementary tables. Genes are given as human symbols even where the study used another organism, and not in the table's order.

Column: fcell-08-00290.nxml--Gene
Caption: miR-381-3pU6TNFR1TRADDTRAF2RIPK1GAPDH
Genes (5): GAPDH RIPK1 TNFRSF1A TRAF2 TRADD
